Paper: PMC4014511 (part 1 of 2)
Gene lists read by software from the paper's tables and supplementary files (Rummagene). Names were converted to human gene symbols, whatever the organism studied; row order is not kept.

Column: pone.0096491.s001.xlsx-Tableau_Genes_Differents_LM_sup-Human_symbol
Caption: probes corresponded to 3823 annotated genes, with 1690 and 2133 genes overrepresented in LM (**Table S1**)  Genes overexpressed in Longissimus. Results were expressed as the Longissimus to Semimembranosus ratio of the gene expression. The P-value of each gene was adjusted according to the Benjamini and Hochberg procedure. Differentially expressed probes were selected using adjusted P-values of 0.05 or less. Redundancy represented the number of probes per gene. In this list, 240 genes had more than one probe.(XLSX)  Click here for additional data file
Genes (1621): AAGAB, AASDHPPT, ABCA6, ABCA8, ABCC5, ABCD4, ABLIM2, ABTB3, ACADL, ACADM, ACAT1, ACD, ACOT13, ACOT4, ACP4, ACTR3B, ACTR8, ACVR1, ACYP1, ACYP2, ADAMTS8, ADGRL4, ADSL, ADSS1, AFDN, AFG2A, AFTPH, AGA, AGBL5, AGL, AGMAT, AGO2, AGO4, AGPAT5, AGRN, AHI1, AHNAK, AIMP1, AIMP2, AK1, AKAP5, AKAP9, AKT2, ALCAM, ALDH1L1, ALDH7A1, ALDOA, ALKBH4, ALS2CL, AMD1, AMDHD1, AMN, AMOT, AMOTL2, AMPD1, AMY2A, ANAPC1, ANAPC4, ANK3, ANKIB1, ANKMY2, ANKRD1, ANKRD10, ANKRD16, ANKRD23, ANKRD27, ANKS3, ANO5, ANO6, ANP32A, ANXA1, ANXA6, ANXA7, AP3S1, AP4B1, AP4M1, AP5M1, APBB3, APC, APIP, APOA5, APOD, APOOL, APRT, ARFGEF2, ARHGAP12, ARHGAP21, ARID3B, ARID4A, ARID4B, ARL16, ARL5A, ARMC1, ARMCX2, ARMCX4, ARMCX6, ARSD, ART3, ARV1, ARVCF, AS3MT, ASB15, ASB4, ASXL2, ATAD1, ATF7IP, ATG16L2, ATIC, ATL2, ATM, ATP11A, ATP13A1, ATP2A2, ATP2B1, ATP5F1E, ATP5ME, ATR, ATXN7, AUH, B3GNT5, B4GALNT2, BABAM2, BACE1, BACH1, BACH2, BAMBI, BANP, BAZ1A, BAZ1B, BBS5, BBX, BCAP29, BCAS2, BCCIP, BCKDHB, BCL2L11, BDH2, BET1, BEX1, BEX3, BEX4, BIN3, BIRC2, BIRC6, BLOC1S2, BLOC1S5, BLTP1, BLTP3B, BLZF1, BMI1, BMPER, BMPR2, BNIP3L, BPGM, BPTF, BRAP, BRCC3, BRF2, BRIX1, BRMS1L, BRWD1, BTAF1, BTBD10, BTBD8, BTC, BTF3L4, BUB3, C1GALT1C1, C1QTNF6, C2CD5, CA13, CA14, CA4, CA9, CAB39L, CACNA1C, CACNA1G, CACNA2D1, CACNG8, CALM3, CAMK2G, CAMLG, CAPZA2, CASKIN1, CASZ1, CATSPER2, CATSPERG, CAV2, CAVIN4, CBX3, CCAR1, CCDC146, CCDC160, CCDC24, CCDC25, CCDC34, CCDC47, CCDC50, CCDC62, CCDC69, CCDC8, CCL14, CCL3, CCN1, CCNC, CCNL1, CCNT2, CCNYL1, CCPG1, CCR4, CCT6A, CD2AP, CD2BP2, CD36, CD59, CD68, CD83, CDC26, CDC27, CDC37L1, CDC42, CDK13, CDK8, CDKAL1, CDX2, CEBPG, CEBPZ, CELF2, CEND1, CENPQ, CEP120, CEP192, CEP57, CEP83, CFAP36, CFAP53, CFLAR, CGREF1, CHAMP1, CHCHD1, CHCHD3, CHD1, CHD2, CHD7, CHKA, CHKB, CHMP5, CHODL, CHST10, CHUK, CIAO2B, CIBAR1, CIPC, CIRSR, CISH, CKM, CLCN3, CLCN7, CLDN12, CLIC2, CLIP1, CLK1, CLPB, CLTRN, CLVS1, CMC1, CMYA5, CNNM3, CNOT10, CNOT3, CNTRL, CNTROB, COASY, COL27A1, COL5A2, COMMD10, COMMD6, COP1, COPS2, COPS5, CORO6, CORT, COX17, COX20, COX7C, COXFA4, CPEB4, CPNE3, CPPED1, CPT1B, CRABP1, CRBN, CREM, CRK, CRNKL1, CROT, CRPPA, CRYBG3, CRYZ, CRYZL1, CSF3, CSPP1, CSRNP2, CSRP3, CTCF, CTCFL, CTDSP2, CTH, CTNNAL1, CTR9, CTSG, CUL2, CUL5, CUL9, CUX2, CWC15, CWC27, CWF19L2, CXCL12, CYP19A1, CYP27A1, CYP27B1, DAAM1, DAD1, DAPK1, DCAF5, DCAF6, DCK, DCP2, DCTN3, DCUN1D1, DCUN1D2, DDI2, DDIT4, DDIT4L, DDR1, DDX1, DDX17, DDX3X, DDX46, DDX5, DECR1, DECR2, DEK, DENND10, DENND1C, DENND4C, DGKE, DGKI, DGKZ, DGUOK, DHFR, DHRS11, DHX15, DHX29, DHX36, DHX37, DHX9, DIMT1, DIPK1A, DIS3L, DISP3, DKKL1, DLD, DLG1, DLX5, DMD, DMKN, DMXL1, DNAJB14, DNAJB4, DNAJB5, DNAJB6, DNAJB9, DNAJC10, DNAJC19, DNAJC25, DNAJC7, DNAJC9, DNAL1, DNMT3B, DOCK4, DOCK6, DONSON, DPF2, DPF3, DPM1, DPP4, DPY19L3, DRC8, DTWD1, DUSP10, DUSP11, DUSP12, DUSP22, DUSP26, DUSP3, DUT, DYNC1LI2, DYNC2I1, DYNLT3, DYRK2, EAPP, EBAG9, EBF2, EBPL, ECHDC1, EDEM3, EEA1, EEF1AKMT2, EEF2K, EFCC1, EGFR, EIF1AY, EIF2A, EIF2AK3, EIF2AK4, EIF2B1, EIF3A, EIF3C, EIF3E, EIF3G, EIF3L, EIF3M, EIF4A1, EIF4A2, EIF4EBP1, EIF4ENIF1, EIF4G1, EIF4G2, EIF4G3, EIF5, ELF2, ELF3, ELL2, ELOA, ELOC, EMC2, ENKUR, ENPEP, ENTPD4, ENY2, EPHX2, EPM2AIP1, EPN1, ERAL1, ERBIN, ERCC6, ERCC8, ERICH1, ERLEC1, ESCO1, ETF1, ETHE1, EWSR1, EXOC8, EXOSC1, F12, FADS2, FAM110A, FAM131A, FAM133B, FAM135A, FAM13A, FAM149B1, FAM161A, FAM162A, FAM162B, FAM168B, FAM193B, FAM199X, FAM76A, FANCG, FANCI, FANCM, FAP, FAR1, FAR2, FARP2, FASTKD1, FBXL4, FBXO22, FBXO30, FBXO40, FCF1, FCHO1, FDX1, FDX2, FDXACB1, FGD4, FGGY, FHDC1, FHIP1A, FHIP2A, FIGN, FIGNL2, FILIP1, FILIP1L, FKBP11, FKBP5, FKRP, FLCN, FLNA, FMNL2, FMO1, FNBP4, FOSL2, FRG1, FRMD4B, FRY, FSHB, FST, FUT2, FXR1, FYTTD1, G3BP2, GABPB2, GADD45A, GADD45G, GADL1, GALNT1, GAPVD1, GAS1, GCK, GCSH, GET3, GET4, GGCT, GGNBP2, GHRHR, GKAP1, GLOD4, GLS, GMCL1, GMNN, GMPR, GMPR2, GMPS, GNAL, GNB5, GNL2, GNL3, GNPDA2, GOLGA5, GOLM2, GOLPH3L, GOSR1, GPALPP1, GPATCH11, GPBAR1, GPCPD1, GPSM1, GPX8, GRAMD2A, GRB10, GRPEL2, GSTA4, GTF2F2, GTF2H1, GTF2H3, GTF2H5, GTF3C2, GTF3C6, GTPBP10, GYPC, H1-0, H2BC14, H2BC18, HAAO, HACD1, HAPLN3, HAT1, HAUS1, HAUS3, HAUS5, HAUS8, HBEGF, HBP1, HDAC2, HDDC2, HECTD1, HECW2, HERPUD1, HEXA, HIPK3, HIVEP2, HNRNPA3, HNRNPDL, HNRNPH1, HNRNPH3, HNRNPLL, HNRNPM, HNRNPR, HNRNPUL2, HOMER1, HOOK3, HOXD4, HOXD8, HPGD, HPS1, HS6ST1, HSCB, HSD11B1L, HSD17B1, HSD3B1, HSDL2, HSF1, HSPA2, HSPB3, HSPD1, HTT, HUS1, HYCC1, HYCC2, ICE2, IFFO2, IFRD1, IFT172, IFT46, IFT54, IFT57, IGDCC3, IGDCC4, IGFBP1, IGFN1, IKZF2, IL10RB, IL15, IL18BP, IMP4, ING2, ING3, ING5, INO80, INO80C, INPP5B, INTS12, INTS3, IPMK, IPO7, IRAG2, IRAK4, IRF2BP2, IRF7, ITFG1, ITGB1, ITGB1BP2, ITGB8, ITIH4, ITPKA, ITPRID2, ITSN2, IVNS1ABP, JAK2, JMJD4, JMY, KAT2B, KAT6A, KAT6B, KCNB1, KCNE3, KCTD18, KCTD3, KCTD6, KDELR3, KDM6A, KGD4, KHDC4, KHDRBS1, KIAA0753, KIDINS220, KIF1B, KIF21A, KIF2C, KIF3C, KIF5B, KIN, KIZ, KLF10, KLHDC1, KLHDC8A, KLHL15, KLHL24, KLHL28, KLHL41, KMT2E, KMT5B, KPNA5, KRIT1, KRR1, KTN1, LACTB2, LAMB1, LARP4, LARP7, LARS1, LDB3, LDLR, LENG9, LGALS4, LGALS8, LIMCH1, LIN9, LIPT1, LLPH, LMBR1, LMCD1, LMLN, LMNB1, LMOD2, LMOD3, LNPEP, LPL, LRBA, LRP5, LRP6, LRRC2, LRRC28, LRRC39, LRRC45, LRRFIP2, LRRK1, LRRK2, LSM11, LTB4R2, LTBP3, LTN1, LTV1, LY6G6C, LYRM1, LYRM2, LYRM7, LYSMD2, LYSMD3, LZTFL1, MACROH2A2, MAD2L1, MADD, MAFG, MAGEF1, MAGEH1, MAGI1, MAGI3, MAGOH, MAP1LC3B, MAP3K2, MAP3K5, MAP4K2, MAP4K3, MAP4K5, MAPK12, MAPK6, MAPRE2, MAPRE3, MARCHF5, MAST2, MATR3, MAX, MBD1, MBD5, MBNL1, MCC, MCF2L, MCM8, MCM9, MCOLN2, MDM4, ME2, MED21, MED4, MED6, MEF2A, MEF2C, MEOX2, METAP2, METTL2B, METTL5, MFN1, MFSD1, MFSD11, MGA, MGP, MIB1, MICAL2, MICAL3, MICALL1, MINDY2, MITF, MKI67, MKKS, MKS1, MLH3, MLLT10, MLLT3, MMP11, MMP16, MNAT1, MOB1B, MOV10, MPDZ, MPHOSPH10, MPHOSPH8, MRM2, MRPL33, MRPL42, MRPL50, MRPL9, MRPS10, MRPS18C, MRPS24, MRPS28, MS4A8, MSI2, MSL2, MSL3, MSRA, MSRB2, MSS51, MSTN, MT3, MTDH, MTF2, MTFMT, MTIF2, MTM1, MTMR1, MTMR8, MTREX, MTRF1L, MTX3, MUC5AC, MUTYH, MX2, MYBL2, MYBPC1, MYCBP, MYL1, MYL12B, MYOG, N4BP1, N4BP2L1, N4BP2L2, NAA25, NAE1, NAP1L1, NAP1L5, NAPRT, NARF, NARS2, NASP, NAT9, NBEA, NCAPG2, NDUFAB1, NDUFB3, NEB, NEDD1, NEDD4, NEFH, NEIL1, NEK7, NEMF, NEMP2, NENF, NEO1, NEXN, NFATC2, NFATC2IP, NFKB1, NFKBIA, NFU1, NGDN, NHLRC2, NIN, NINL, NIPAL2, NIPBL, NKAIN1, NKIRAS1, NLN, NMD3, NOAZFP, NOL8, NOTCH4, NPDC1, NPEPL1, NPHP1, NPHP3, NPHP4, NR3C2, NRG4, NSA2, NSMAF, NSRP1, NT5C2, NT5C3A, NUCB2, NUCKS1, NUDCD1, NUDCD2, NUDCD3, NUDT19, NUDT2, NUDT21, NUDT3, NUP35, NUP88, NXF1, OAS1, OBSCN, OCA2, OCIAD1, OGA, OGFR, OLA1, ORC2, ORC4, ORC6, OSBPL11, OSR1, OSTF1, OTUD7B, OXCT1, OXR1, P4HA3, PABPN1, PAFAH1B3, PAIP2, PALMD, PANK3, PAQR6, PARD6G, PARP14, PATJ, PBX1, PBX3, PCBP2, PCCA, PCDH7, PCED1A, PCGF3, PCGF5, PCK1, PCM1, PCMTD1, PCNP, PDCD4, PDCD5, PDE4B, PDE4DIP, PDE7A, PDLIM3, PDRG1, PDS5A, PEA15, PEMT, PEX12, PEX3, PEX6, PEX7, PFDN1, PFKFB1, PFN1, PGBD1, PGM2L1, PGRMC2, PHACTR2, PHAX, PHC3, PHF14, PHF20L1, PHF5A, PHF6, PHKA1, PHKA2, PHKB, PHOSPHO2, PHTF2, PICALM, PIGK, PIGV, PIK3C2A, PIK3C3, PIK3CA, PIK3IP1, PIK3R1, PIN4, PIP4K2C, PJA2, PKDCC, PKIA, PKN2, PKP4, PLA1A, PLA2G4B, PLAA, PLAGL2, PLBD1, PLCB2, PLCD4, PLCXD1, PLEK2, PLEKHA8, PLEKHH1, PLEKHH2, PLEKHH3, PLEKHN1, PLN, PM20D2, PMEPA1, PNCK, PNISR, PNMT, PNPLA8, POGLUT1, POLB, POLG2, POLH, POLR1F, POLR3GL, POMP, PON2, PPA2, PPAN, PPARGC1B, PPFIBP1, PPFIBP2, PPIG, PPIL3, PPL, PPM1B, PPM1L, PPOX, PPP1R12A, PPP1R13B, PPP1R14C, PPP1R2, PPP1R3A, PPP1R3B, PPP1R3D, PPP2R3A, PPP4R2, PPP6R3, PPWD1, PRAG1, PREPL, PRIM1, PRKAA1, PRKAA2, PRKAB2, PRKAG3, PRKCH, PRKCZ, PRKD2, PRKD3, PRKG1, PRKRA, PRMT6, PRPF18, PRPF38B, PRPF40A, PRPSAP2, PRR22, PRRC2C, PSAP, PSMA4, PSMB4, PSMC5, PSMC6, PSMD12, PSMG2, PSPC1, PSPH, PSTK, PTCH2, PTEN, PTER, PTGDR2, PTGES, PTGR2, PTP4A1, PTPN4, PTS, PURB, PUS10, PUS3, PWWP2B, PWWP3B, PYGM, PYROXD2, RAB1A, RAB28, RAB2B, RAB3GAP2, RAB40B, RAB9A, RABEP1, RABGGTB, RAC1, RACGAP1, RAD18, RAD50, RAD51C, RAMP1, RAMP3, RANBP6, RAPGEF1, RARS2, RASA1, RASA2, RASAL2, RB1CC1, RBBP6, RBFOX1, RBL1, RBL2, RBM12, RBM12B, RBM15, RBM20, RBM25, RBM26, RBM27, RBM34, RBM39, RBM5, RBMX2, RCHY1, RCOR1, RCSD1, RDH16, RECQL4, REEP3, REEP5, RELCH, RERE, RETREG1, REV3L, RFC3, RFC4, RFESD, RFLNA, RGMA, RGS12, RHOBTB3, RHOT2, RIDA, RIGI, RIOK2, RIPOR3, RIT1, RMDN1, RMND1, RNASEH2B, RND3, RNF103, RNF144B, RNF146, RNF149, RNF168, RNF19A, RNFT1, ROCK1, RORA, RPAIN, RPAP2, RPAP3, RPF1, RPL10A, RPL12, RPL14, RPL21, RPL23, RPL36AL, RPL4, RPL7, RPL7L1, RPS24, RPS27, RPS6KA3, RPS6KA5, RPS6KB1, RPSA, RPTOR, RPUSD3, RRAGB, RRAGD, RRAS2, RRM2B, RSBN1, RSBN1L, RSL24D1, RSRC1, RTN4, RTTN, RWDD3, RXRG, RXYLT1, RYK, RYR1, S100A11, SAAL1, SACK1G, SAMD4A, SAMD8, SAP18, SAR1B, SARAF, SARNP, SART1, SASH1, SBNO1, SCAF11, SCAPER, SCFD1, SCLT1, SCN1B, SCP2, SDHC, SEC23A, SEC24B, SEC62, SELENOM, SEMA3G, SEMA5A, SERBP1, SERF1A, SERINC2, SERPIND1, SERPINI1, SETD5, SETD7, SF1, SF3B1, SGCB, SGCD, SGCG, SGK3, SH2D3C, SH3GLB2, SHANK3, SHISAL2B, SHLD2, SHOC2, SHPRH, SIAH1, SIRT7, SKIL, SKP2, SLC12A2, SLC12A9, SLC16A1, SLC16A10, SLC16A12, SLC16A9, SLC22A16, SLC24A3, SLC25A14, SLC25A17, SLC25A23, SLC25A25, SLC25A27, SLC25A29, SLC27A5, SLC2A11, SLC2A12, SLC30A10, SLC30A6, SLC30A9, SLC39A10, SLC47A2, SLC4A4, SLC4A7, SLC68A1, SLC7A2, SLC7A9, SLF1, SLIT2, SLK, SLMAP, SLTM, SLU7, SMAD3, SMARCAL1, SMARCE1, SMC3, SMC6, SMPD4, SMPDL3A, SMTNL1, SMU1, SMUG1, SMURF1, SMYD2, SNAP23, SNAPC5, SNRNP70, SNRPA1, SNRPF, SNX13, SNX14, SNX16, SNX18, SNX2, SNX4, SNX5, SNX7, SOCS6, SOX6, SP3, SPAG7, SPAG8, SPAG9, SPATA24, SPATA7, SPEG, SPIRE1, SPMIP8, SPOCK2, SPSB2, SREK1, SREK1IP1, SRGAP2, SRP54, SRP9, SRPK3, SRRM1, SRRM2, SRSF11, SRSF4, SRSF5, SRSF7, SSBP2, SSPN, ST3GAL6, STAG1, STAG2, STAM2, STAT5B, STBD1, STC1, STIMATE, STX6, STX7, STXBP3, SUB1, SUCLA2, SUCLG2, SUGT1, SUN2, SUPT20H, SYF2, SYNE2, SYNJ2BP, TAB2, TAF11, TAF13, TAF15, TAF1A, TAF1B, TAF1D, TAF9, TANC2, TATDN1, TATDN2, TATDN3, TAX1BP1, TBC1D17, TBC1D22B, TBC1D31, TBCE, TBR1, TCEAL4, TCEAL8, TCF3, TCL1B, TCP11L2, TCTN1, TDRD7, TEAD1, TEC, TENT2, TERF1, TET2, TEX9, TF, TFAM, TFR2, TGDS, TGFA, TGFB2, TGFBR1, TGM2, TGS1, THOC2, THRB, THUMPD3, TIAL1, TIGD4, TIMM10B, TIMM8A, TIPIN, TIPRL, TLCD4, TLR6, TLR8, TM6SF1, TM7SF2, TMEFF2, TMEM106B, TMEM107, TMEM117, TMEM126B, TMEM147, TMEM168, TMEM175, TMEM208, TMEM38B, TMEM42, TMTC3, TNFRSF10D, TNKS, TNPO1, TNRC6A, TNRC6B, TOB1, TOE1, TOMM5, TOP2B, TOP3A, TOPBP1, TOPORS, TPCN2, TPX2, TRA2A, TRA2B, TRABD, TRAF6, TRAPPC5, TRAPPC6B, TRDMT1, TRDN, TRIM23, TRIM39, TRIM44, TRIM46, TRIP4, TRIT1, TRMT10B, TRMT11, TRMT13, TRNT1, TSNAX, TSPAN1, TSTD2, TTBK2, TTC14, TTC3, TTC32, TTC39C, TTLL3, TTN, TUT4, TUT7, TVP23B, TXN, TXNDC15, TXNDC16, TXNL1, TYR, TYW2, TYW3, UACA, UBE2E1, UBE2E3, UBE2Q2, UBE2V2, UBE4A, UBR1, UBR3, UBR5, UBTF, UBXN2A, UCHL3, UCHL5, UFSP2, UHMK1, UNC119B, UQCRH, USO1, USP1, USP15, USP16, USP18, USP28, USP31, USP33, USP35, USP53, USP8, UTP11, UTP23, UTP3, VAMP7, VAPA, VARS2, VCPIP1, VEZT, VIPAS39, VIRMA, VMP1, VOPP1, VPREB3, VPS13A, VPS26A, VPS33B, VPS41, VPS4B, VPS54, VRK1, VSIG10, VTI1A, VWA3A, WASHC3, WBP2, WBP4, WDHD1, WDR37, WDR41, WDR54, WDR6, WDR7, WDR70, WHRN, WIPF3, WRNIP1, WSB1, WTAP, WWP1, WWTR1, XIAP, XIRP2, XKR5, XRN1, XTBD1, YARS2, YES1, YME1L1, YPEL2, YPEL5, YWHAG, YY1, ZBED5, ZBTB1, ZBTB16, ZBTB20, ZBTB40, ZC3H11A, ZC3H12C, ZC3H8, ZCCHC10, ZCCHC8, ZCRB1, ZDHHC20, ZDHHC24, ZDHHC4, ZEB1, ZEB2, ZFAND6, ZFHX4, ZFP30, ZFP36L2, ZFP69, ZFYVE16, ZIM2, ZKSCAN8, ZMIZ1, ZMYM2, ZMYM3, ZNF106, ZNF133, ZNF134, ZNF146, ZNF148, ZNF181, ZNF2, ZNF24, ZNF25, ZNF251, ZNF264, ZNF274, ZNF277, ZNF32, ZNF326, ZNF329, ZNF34, ZNF346, ZNF385D, ZNF45, ZNF530, ZNF582, ZNF638, ZNF639, ZNF672, ZNF684, ZNF7, ZNF704, ZNF710, ZNF76, ZNF768, ZNF776, ZNF783, ZNF800, ZNFX1, ZNG1A, ZNRF3, ZRANB2, ZSCAN21, ZUP1, ZWILCH, ZZZ3

Column: pone.0096491.s003.xlsx-Feuille1-Human_Symbol
Caption: to their semantic similarities using these terms (Figure 3). Cluster compositions are shown in **Table S3**  Functional cluster composition. Annotated differentially expressed genes with a muscle fold change above 1.5 were clustered based on their functional annotation (GO BP) semantic similarity. Hierarchical clustering was performed using “1-semantic similarity” as distance between two genes (similar genes have a distance close to zero) to identify clusters of genes sharing BP terms.(XLSX)  Click here for additional data file
Genes (1033): ABCA8, ABCB6, ABCC5, ABHD2, ABR, ABRA, ACADS, ACADVL, ACAT1, ACE, ACKR1, ACO2, ACOT13, ACOX2, ACP5, ACSF3, ACTA1, ACTB, ADAMTS8, ADAMTSL4, ADIPOQ, ADIPOR2, AGPAT4, AGPAT5, AGRN, AHNAK, AIFM1, AK3, AKAP5, AKAP9, ALDOA, ALDOC, ALS2CL, AMDHD1, AMH, ANAPC1, ANAPC4, ANGPT2, ANGPTL2, ANGPTL4, ANKRD1, ANKRD2, ANP32A, ANXA11, ANXA2, AP1B1, AP1M1, AP1M2, AP3S1, APBB1IP, APLNR, APOA1, APOA5, APOE, AQP4, ARAP1, ARHGDIA, ARHGDIB, ARID4A, ARID4B, ARL6IP5, ARPC1A, ARPC1B, ARSB, AS3MT, ASAP1, ASL, ASS1, ATF3, ATM, ATP10A, ATP1A1, ATP5F1A, ATP5F1D, ATP5F1E, ATP5ME, ATP6V0B, ATP6V0D1, ATP6V1F, ATPAF2, ATR, ATXN7, BAG2, BAMBI, BCAM, BCAS2, BCCIP, BCKDK, BCL2L1, BCS1L, BGN, BIN3, BIRC2, BLTP1, BLVRB, BMPR2, BRCC3, BRWD1, BTAF1, BUB3, C1QC, C1R, C1S, C3, C4A, CACNA2D1, CADM3, CALR, CAP1, CAPN10, CAPZA2, CASC3, CASKIN1, CAV3, CBX3, CBY1, CCAR1, CCDC85B, CCL19, CCL21, CCL23, CCN1, CCN2, CCND2, CCND3, CCNF, CCNT2, CCS, CD14, CD164, CD19, CD248, CD2BP2, CD300C, CD34, CD44, CD53, CD81, CD86, CDC26, CDC27, CDC42EP5, CDH2, CDKAL1, CDKN1B, CDS2, CDT1, CEBPA, CEBPZ, CEP192, CEP83, CFAP53, CFB, CGREF1, CHD2, CHD7, CHIA, CHST14, CHST15, CHST7, CHUK, CIDEC, CILP, CIRSR, CKB, CLCN3, CLDN10, CLDN5, CLIP1, CLK1, CLN6, CLU, CLVS1, CNIH1, CNN1, CNN2, CNN3, CNOT12, CNOT3, CNTRL, CNTROB, COL12A1, COL16A1, COL18A1, COL1A2, COL4A1, COL4A2, COL6A3, COP1, COPS2, CORO1A, CORT, COX10, COX4I2, COX8A, CPT1B, CRABP2, CRELD1, CREM, CRIM1, CRNKL1, CRYAA, CRYZ, CRYZL1, CSDC2, CSF1, CSK, CST3, CTSC, CUL2, CUL5, CWC15, CWC27, CXXC1, CYBA, CYBB, CYC1, CYP27B1, DAO, DAPK1, DBN1, DBNL, DCAF6, DCAF7, DCHS1, DCK, DCLK1, DCTN3, DDX1, DDX17, DDX5, DECR1, DEK, DERL1, DGAT2, DGKQ, DHRS4, DISP3, DKK3, DLD, DLG1, DLL4, DMBT1, DMD, DMPK, DNAJC19, DNAJC21, DNAJC7, DNASE2, DONSON, DPF3, DPYSL3, DRG2, DSE, DUSP10, DUSP11, DUSP12, DUSP22, DUSP26, DUT, DYNLT3, DYRK2, ECM1, EDC4, EEA1, EGFR, EHD2, EIF2AK4, EIF3E, EIF3L, EIF3M, EIF4A1, EIF4ENIF1, EIF4G2, EIF4G3, EIF5, ELF2, ELOB, ELOC, ELOVL1, ELOVL5, ENG, ENTPD1, ENY2, EPHA4, ESCO1, ESRRA, ESRRG, F12, FADD, FADS3, FAM13A, FANCA, FANCF, FANCG, FANCI, FARP2, FARS2, FARSA, FBP1, FBXL4, FBXL7, FCER1G, FCGR2B, FCGR3B, FCGRT, FDX1, FEZ2, FGF18, FHL2, FKBP4, FLAD1, FLNA, FLNB, FLOT2, FMOD, FN1, FRG1, FSCN1, FST, FSTL1, FTL, FUT2, FUT8, FXR1, FXYD5, FXYD6, FZD2, GAB2, GADD45G, GALNT1, GAMT, GAPVD1, GAS6, GCHFR, GCSH, GDF9, GET4, GKAP1, GLRX5, GLS, GMNN, GMPS, GNB2, GNL2, GNL3, GOLGA5, GOSR1, GOT1, GOT2, GPATCH3, GPR183, GPT, GRB14, GRK2, GRN, GSN, H2AC4, H2AX, HACL2, HADHA, HAT1, HAUS1, HAUS3, HAUS5, HBA2, HCLS1, HDAC2, HECTD1, HERPUD1, HK1, HK3, HLA-DMA, HLA-DMB, HLA-DOA, HLA-DQB1, HMGA1, HMOX1, HNRNPA3, HNRNPDL, HNRNPH1, HNRNPLL, HNRNPM, HNRNPR, HOOK3, HOXA10, HOXD4, HPD, HPGD, HRC, HSCB, HSD17B4, HSD3B7, HSPA4, HSPB1, HSPB7, HSPBP1, HSPG2, HTATIP2, HTT, HYOU1, ICAM1, ICAM2, ID1, ID2, ID3, IFI35, IFNAR2, IFRD1, IGF1, IGFALS, IGFBP2, IGFBP6, IGFBP7, IGFN1, IGSF1, IGSF8, IKBKG, IL18BP, IL2RG, ILK, IMP4, INO80, INPP5B, IQGAP1, IRF3, IRF5, ISG15, ISOC2, ITGA1, ITGA9, ITGB5, ITGB8, ITIH4, ITM2C, JUP, KAT2A, KATNB1, KBTBD7, KCNMA1, KCNMB1, KDM5B, KDM6A, KGD4, KHDRBS3, KIDINS220, KIF5B, KIN, KLF10, KLF2, KPNA5, KRIT1, KTN1, L3MBTL2, LANCL2, LARGE1, LARGE2, LAT, LCP1, LETM1, LGALS3, LGALS3BP, LGALS4, LGMN, LIPT1, LITAF, LIX1L, LMNA, LOXL1, LOXL2, LPL, LRP4, LRP6, LRRFIP2, LRRN2, LTC4S, LY9, LYN, LZTR1, MACROH2A2, MAD2L1, MAP3K2, MAP3K5, MAP4K3, MAP7, MAPK6, MBD1, MBNL1, MCAM, MCF2L, MCM2, MCM5, MCM8, MDK, MDM4, MED21, MED4, MED6, METAP2, MGLL, MGST2, MID1, MINK1, MIPEP, MITF, MKS1, MLEC, MLH3, MLLT10, MLLT6, MLYCD, MMP19, MNAT1, MOB1B, MOGS, MPHOSPH10, MPHOSPH8, MPST, MRPL28, MRPL32, MRPL42, MRPL52, MRPL9, MRPS10, MRPS11, MRPS18A, MRPS18C, MRPS6, MRRF, MS4A2, MSL2, MSN, MSRB1, MSTN, MSX1, MT-CO1, MT-ND3, MT-ND6, MTIF2, MTREX, MUL1, MVD, MVK, MX1, MYBPC1, MYF6, MYH11, MYH3, MYH8, MYH9, MYL1, MYL9, MYOD1, N4BP2L2, NAE1, NAP1L1, NAPRT, NASP, NCOR1, NDC80, NDUFA10, NDUFA11, NDUFA3, NDUFA8, NDUFA9, NDUFAB1, NDUFB3, NDUFS8, NDUFV1, NEB, NEIL1, NEXN, NFE2, NFIL3, NFKB1, NFU1, NFYC, NHEJ1, NHERF1, NIBAN1, NIN, NIPBL, NMNAT2, NNAT, NOAZFP, NOL8, NOL9, NOP2, NOTCH3, NOX5, NPHP3, NPHP4, NPR1, NR2C2, NRP2, NSDHL, NT5C2, NTF4, NTMT1, NUDT21, NUDT3, NUDT4, NUP35, OCA2, OGA, OGFR, ORAI1, ORC4, ORC6, OS9, OSBPL5, OTUD5, P3H4, PABPN1, PAK1, PAPSS1, PARD6G, PARM1, PARVA, PAX8, PCBP2, PCDH8, PCK1, PCM1, PCNA, PCNP, PCOLCE, PCSK6, PDCD4, PDE4DIP, PDIA3, PEPD, PES1, PEX11A, PEX12, PEX16, PEX3, PEX6, PFKL, PFKP, PGAP2, PGRMC2, PHF5A, PHKA1, PHKB, PHLDA3, PI4K2A, PIGQ, PIK3C2A, PIK3C3, PIK3R1, PILRA, PLA2G4B, PLA2G7, PLAU, PLCB2, PLIN1, PLN, PLOD1, PLOD3, PLPP1, PMEPA1, PNMT, PNP, PNPLA2, PNPLA8, PODN, POGLUT3, POLG2, POM121, POR, PPAN, PPARGC1B, PPFIBP1, PPFIBP2, PPIG, PPP1R10, PPP1R12B, PPP1R2, PPP2R3A, PPWD1, PRELP, PREX1, PRIM1, PRKCA, PRKD3, PRKG1, PRMT7, PRODH, PRPF31, PRPS2, PRPSAP2, PRRX2, PSKH1, PSMB3, PSMC6, PSMG2, PTGDR2, PTGES, PTGIS, PTK7, PTPRCAP, PTPRJ, PTTG1IP, RAB13, RAB1A, RAB27A, RABGGTB, RAC1, RACGAP1, RAD18, RAD50, RALGDS, RALY, RAP1A, RAP2A, RAP2B, RARS2, RASSF7, RBL1, RBM25, RBM5, RBP4, RBPMS, RCAN3, RCC1L, RCHY1, RCOR1, RDH16, RECQL4, RETREG1, REV3L, RFC3, RFNG, RGL1, RHOA, RHOB, RHOD, RHOG, RHOT2, RIDA, RIGI, RIPK3, RNASEH2B, RNASET2, RND3, RNF144B, RNF168, ROCK1, RORA, RORC, RPAIN, RPL10A, RPL13, RPL21, RPL30, RPL7, RPLP0, RPP21, RPS15A, RPS24, RPS6KA3, RPS6KB1, RPTOR, RRAD, RRAGB, RRAS, RRBP1, RSRC1, RTN4, RUNX1T1, RYR1, S100A1, S100A10, S100A11, S100A6, S100B, S1PR2, SAMD4A, SAMM50, SAR1B, SARNP, SCAF11, SCFD1, SCP2, SDC4, SDHA, SDHC, SDS, SEC61A1, SECTM1, SELENON, SERBP1, SERP1, SERPINE2, SERPINH1, SERPINI1, SETD7, SF3B1, SFRP4, SGCB, SGSH, SH3BP2, SH3BP4, SH3KBP1, SHISA5, SIAH1, SIAH2, SIL1, SIRPA, SIRT2, SIRT7, SKIL, SKP2, SLC15A1, SLC16A1, SLC16A10, SLC1A5, SLC22A17, SLC24A3, SLC25A11, SLC25A14, SLC25A27, SLC25A6, SLC2A11, SLC39A10, SLC39A3, SLC39A7, SLC3A1, SLC46A1, SLC4A4, SLC4A7, SLC7A9, SLC8A1, SLCO3A1, SLMAP, SLPI, SLU7, SMC1A, SMC3, SMPD1, SMPDL3A, SMUG1, SNAP23, SNAPC5, SNRNP70, SNRPD1, SNRPG, SNX13, SNX16, SNX4, SOCS3, SORBS3, SP3, SPAG8, SPARC, SPHK1, SPHK2, SPI1, SPOCK2, SPP1, SPTAN1, SPTB, SRGN, SRM, SRP54, SRPK3, SRRM1, SRSF11, SRSF5, SSBP2, SSNA1, SSR2, ST3GAL6, ST6GALNAC4, ST6GALNAC6, STAG2, STAT6, STBD1, STC1, STIP1, STK24, STOM, STX11, SUB1, SULF1, SUN2, SUPT4H1, SUPT6H, SYF2, SYK, SYNE2, TAF13, TAF1A, TAF9, TAP1, TAP2, TAX1BP1, TAX1BP3, TBC1D8, TBCD, TBCE, TBR1, TCF4, TENT2, TENT4A, TERF1, TET2, TFAM, TFF2, TGFA, TGFB1, TGFB3, TGFBI, TGFBR2, TGFBR3, TGIF2, THBS1, THOC2, THRAP3, THRB, THY1, TIAL1, TICAM1, TIMM44, TIMM50, TIMP1, TIPIN, TLR2, TLR4, TLR6, TLR8, TMEM115, TMEM119, TNC, TNFRSF1A, TNIP1, TNNI3, TNNT2, TOP3A, TOPBP1, TPPP3, TRA2A, TRA2B, TRDMT1, TRDN, TRIM14, TRIM16, TRIM23, TRIM3, TRIT1, TRPM2, TSNAX, TTC3, TTN, TUBA1A, TUBA1C, TUBB, TUBB1, TUBB4B, TUBB6, TULP4, TUT1, TUT7, TXNRD2, TYR, UACA, UBE2E1, UBE2Q2, UBE2V2, UBR3, UBR5, UCHL3, UCHL5, UCP2, UGDH, UPK2, UPP1, UQCRC1, UQCRH, URM1, USP16, USP21, USP5, VAMP8, VAPA, VARS2, VASH1, VASP, VAV1, VIM, VKORC1, VPS13A, VPS28, VPS33B, VPS4B, VRK1, WARS1, WASHC3, WBP4, WDR6, WFDC1, WFS1, WLS, WRNIP1, WSB1, WWP1, WWP2, WWTR1, XRN1, YES1, YJU2B, YWHAH, ZBTB16, ZBTB25, ZC3H8, ZCRB1, ZFAND6, ZFP36L2, ZFYVE16, ZMYM2, ZMYM3, ZNF146, ZNF148, ZNF274, ZNF277, ZNF638, ZNF639, ZNF76, ZRANB2, ZRSR2, ZWILCH, ZYX
